Source: Rummagene, which extracts columns of genes from supplementary tables. Genes are given as human symbols even where the study used another organism, and not in the table's order.

Genes (42): ABL1, AKT2, ASXL1, BAX, BNIP3, CDH1, CTNNB1, CUL1, DNMT1, FN1, FOS, GRB2, H3-3A, H3-5, H3C10, H3C2, ITGA6, KMT2D, LTBP1, MAPK1, MDM2, NCOR1, NF1, NOTCH2, NR4A1, PDGFRB, PHF6, POLB, PRKACA, PTPN11, RAD21, SETBP1, SF3B1, SFRP2, SKP1, STAG2, STMN1, TBL1XR1, TNFSF10, U2AF1, WEE1, WNT5A
Column: CAM4-14-e70472-s001.docx-0-Gene

Paper: PMC11842281
